Paper: PMC11533318
Source: Rummagene, which extracts columns of genes from supplementary tables. Genes are given as human symbols even where the study used another organism, and not in the table's order.

Column: 40246_2024_689_MOESM12_ESM.xlsx-Additional_File_6C-Human_Gene_Symbol
Genes (542): ACOX3 ACOXL ADAMTS1 ADAMTS10 ADAMTS12 ADAMTS13 ADAMTS15 ADAMTS16 ADAMTS17 ADAMTS18 ADAMTS19 ADAMTS20 ADAMTS4 ADAMTS5 ADAMTS6 ADAMTS7 ADAMTS8 ADAMTS9 ADAMTSL4 ADAMTSL5 AGL AKAP11 ALPG ALPI ALPL ALPP ANGPT1 ANGPT2 ANGPT4 ANGPTL1 ANGPTL2 ANGPTL3 ANGPTL4 ANGPTL6 ANGPTL7 APPL1 ARHGAP39 ARHGEF4 ARHGEF9 ARPP21 ASIC1 ASIC2 ASIC3 ASIC4 ASIC5 ASL ASMT ASMTL ATM ATP13A1 ATP13A2 ATP13A3 ATP13A4 ATP13A5 BAG6 BHLHE40 BHLHE41 BOC BRAT1 BRD2 BRD3 BRD4 BRDT C1GALT1 C1GALT1C1 CA3 CAP1 CAP2 CD151 CD63 CD86 CEACAM6 CENATAC CERK CERKL CHRFAM7A CHRNA10 CHRNA7 CLEC18A CLEC18B CLEC18C CLVS1 CLVS2 COX6B1 COX6B2 CRISP1 CRISP2 CRISP3 CRISPLD1 CRISPLD2 CRK CRKL CSF1R CYB5D2 CYP3A4 CYP3A43 CYP3A5 CYP3A7 CYP3A7-CYP3A51P CYP4F12 DCC DDC DGCR2 DGKB DGKE DGKG DGKI DGKZ DHX15 DHX16 DHX32 DHX33 DHX35 DHX36 DHX37 DHX38 DHX40 DHX8 DNAAF4 DNER DOT1L DPP10 DPP4 DPP6 DQX1 EFEMP2 EP400 ERC1 ERC2 EXOC6 EXOC6B FAP FAR1 FAR2 FBLN1 FBLN2 FBLN5 FBN1 FBN2 FBN3 FCN1 FCN2 FCN3 FGB FGG FGL1 FGL2 FHL1 FHL2 FHL3 FHL5 FIBCD1 FLT1 FLT3 FLT4 GBX1 GBX2 GGA1 GGA2 GGA3 GK GK2 GK5 GLIPR1 GLIPR1L1 GLIPR1L2 GOLGA3 GOLGA6L10 GPC1 GPC2 GPC4 GPC6 GPR158 GPR179 GSTT1 GSTT2 GSTT2B GSTT4 GTF2H3 HDC HECA HELT HES1 HES2 HES3 HES4 HES5 HES6 HES7 HEY1 HEY2 HEYL HIVEP1 HIVEP2 HIVEP3 HNF4A HNF4G HOXA2 HOXA4 HOXA6 HOXA7 HOXB1 HOXB2 HOXB6 HOXB7 HOXB8 HOXC8 HOXD1 HOXD8 HS2ST1 HSPA13 HSPA14 HSPA1A HSPA1B HSPA1L HSPA2 HSPA5 HSPA6 HSPA8 HSPA9 IDUA IGDCC3 IGFALS IGLON5 IGSF9 IGSF9B IRX1 IRX2 IRX3 IRX4 IRX5 IRX6 KCNH1 KCNH2 KCNH3 KCNH4 KCNH5 KCNH6 KCNH7 KCNH8 KDR KIDINS220 KIRREL1 KIRREL2 KIRREL3 KIT KYAT3 LDB3 LEF1 LHX6 LHX8 LIMS1 LIMS2 LINGO4 LPXN LRRC24 LSAMP LTBP1 LTBP2 LTBP3 LTBP4 MAF MAFA MAFB MAFF MAFG MAFK MAIP1 MATN2 MDGA1 MDK MEGF9 MFAP4 MICU1 MICU2 MICU3 MNX1 MOSPD2 MT1B MYLK2 MYLK3 MYLK4 MYORG NADK NCAM1 NCAM2 NCOA1 NCOA2 NCOA3 NECTIN4 NEGR1 NENF NRL NSUN3 NSUN4 NTM NUDT19 NWD1 OCA2 OPCML OXLD1 OXTR PABIR1 PABIR2 PABIR3 PAOX PARVA PARVB PARVG PDE10A PDE11A PDE1A PDE1B PDE1C PDE2A PDE4A PDE4B PDE4C PDE4D PDE5A PDE6A PDE6B PDE6C PDE7A PDE7B PDE8A PDE8B PDE9A PDGFRA PDGFRB PDLIM5 PDLIM7 PELI1 PELI2 PELI3 PHB1 PHB2 PI15 PI16 PIN1 PLSCR1 PLSCR2 PLSCR3 PLSCR4 PLSCR5 POP7 PRDX1 PRDX2 PRDX3 PRDX4 PRDX6 PREX1 PREX2 PRRT3 PTPN1 PTPN2 PTPRD PTPRE PTPRF PTPRG PTPRN PTPRN2 PTPRS PTPRZ1 PXN R3HDM1 R3HDM2 R3HDML RAB7A RAB7B RAB9A RAB9B RANGAP1 RHAG RHBDF1 RHBDF2 RHBDL1 RHBDL2 RHBDL3 RHBG RHCE RHCG RHD RLBP1 RPH3A RPS3A RTCB RXRG SAMM50 SCNN1A SCNN1B SCNN1D SCNN1G SEC14L1 SEC14L2 SEC14L3 SEC14L4 SEC14L5 SEC14L6 SERPINF1 SH2D5 SH3BP5 SH3BP5L SLC17A1 SLC17A2 SLC17A3 SLC17A4 SLC17A5 SLC17A6 SLC17A7 SLC17A8 SLC17A9 SLC24A4 SLC30A1 SLC30A10 SLC30A3 SLC30A4 SLC30A5 SLC30A7 SLC30A8 SLC38A1 SLC38A10 SLC38A2 SLC38A6 SLC38A7 SLC38A8 SLC4A1 SLC4A10 SLC4A11 SLC4A2 SLC4A3 SLC4A4 SLC4A5 SLC4A7 SLC4A8 SLC4A9 SMOX SOX1 SOX10 SOX11 SOX12 SOX13 SOX14 SOX15 SOX17 SOX18 SOX2 SOX21 SOX3 SOX4 SOX7 SOX8 SOX9 SPATA13 SPHK1 SPHK2 SRCAP SRY SYNGR1 SYNGR2 SYNGR3 SYNGR4 SYNPO2 SYT1 SYT10 SYT11 SYT15 SYT17 SYT2 SYT3 SYT4 SYT5 SYT6 SYT7 SYT8 SYT9 TAT TBC1D22A TBC1D22B TBXAS1 TCF7 TCF7L1 TCF7L2 TEX28 TGFB1I1 THBD THSD4 TIMM50 TLR7 TMCC1 TMCC2 TMCC3 TMEM198 TMEM203 TMIGD1 TNC TNN TNR TNXB TOM1 TOM1L1 TOM1L2 TOP2A TOP2B TP53INP1 TP53INP2 TPSG1 TRAF1 TRAF2 TRAF3 TRAF4 TRAF5 TRIL TRIR TSPAN11 TSPAN14 TSPAN6 TSPAN7 TTN TTPA TTPAL U2AF2 UST VGLL1 VGLL2 VGLL3 VPS13A VPS13B VPS13C VPS13D VPS29 VWA7 WIPF1 ZDHHC14 ZDHHC18 ZDHHC19 ZDHHC5 ZDHHC8 ZDHHC9 ZNF142 ZNF671 ZP1

Column: 40246_2024_689_MOESM13_ESM.xlsx-Additional_File_7E-Human_Gene_Symbol
Genes (641): ABI1 ABI2 ABI3 ABL1 ABL2 ACVR1 ACVR1B ACVR1C ACVRL1 ADAMTS1 ADAMTS10 ADAMTS12 ADAMTS13 ADAMTS15 ADAMTS16 ADAMTS17 ADAMTS18 ADAMTS19 ADAMTS20 ADAMTS4 ADAMTS5 ADAMTS6 ADAMTS7 ADAMTS8 ADAMTS9 ADAMTSL4 ADAMTSL5 AFF1 AFF2 AFF3 AFF4 ARHGAP39 ARHGEF1 ARHGEF11 ARHGEF12 ARHGEF2 ARHGEF4 ARHGEF9 ARPP21 ASCL1 ASCL2 ASCL3 ASCL4 ASCL5 ATG12 ATM ATR BHLHE40 BHLHE41 BIRC2 BIRC3 BIRC7 BMP2 BMP4 BMP5 BMP6 BMP7 BMP8A BMP8B BMPR1A BMPR1B BOC BOLL BTK CADM1 CBX1 CBX2 CBX3 CBX4 CBX5 CBX6 CBX7 CBX8 CC2D1A CC2D1B CCNA1 CCNA2 CCNB1 CCNB2 CCNB3 CCND2 CCNE1 CCNE2 CCNF CCNG1 CCNG2 CCNI CCNI2 CCNJ CCNJL CCNO CCNP CDC42 CDHR4 CEBPA CEBPB CEBPD CEBPE CEBPG CLVS1 CLVS2 CNN1 CNN2 CNN3 CRB1 CRB2 CRK CRKL CRY1 CRY2 CSF1R CTNNB1 CUX1 CUX2 DAZ1 DAZ2 DAZ3 DAZ4 DAZL DCHS1 DCHS2 DDC DGKB DGKE DGKG DGKI DGKZ DHH DHX15 DHX16 DHX32 DHX33 DHX35 DHX36 DHX37 DHX38 DHX40 DHX8 DLG1 DLG2 DLG3 DLG4 DLL1 DLL4 DNAJA2 DNAJB1 DNAJB12 DNAJB13 DNAJB14 DNAJB2 DNAJB4 DNAJB5 DNAJB6 DNAJB7 DNAJB8 DNAJC5 DNAJC5B DNAJC5G DOT1L DQX1 DUSP1 DUSP10 DUSP12 DUSP14 DUSP15 DUSP16 DUSP18 DUSP19 DUSP2 DUSP26 DUSP28 DUSP29 DUSP3 DUSP4 DUSP5 DUSP8 DVL1 DVL2 DVL3 E2F1 E2F2 E2F3 E2F4 E2F5 E2F6 ECT2 EDA EGFR EP400 ERAS ERBB2 ERBB3 ERBB4 ERBIN ERC1 ERC2 ERG ETV2 ETV3 EXOC6 EXOC6B FAT1 FAT2 FAT3 FAT4 FBN1 FBN2 FBN3 FER FES FEV FHL1 FHL2 FHL3 FHL5 FLI1 FLT1 FLT3 FLT4 FMR1 FXR1 FXR2 GABPA GBX1 GBX2 GDF1 GDF3 GPC1 GPC2 GPC4 GPC6 GRB2 GSX2 HDC HELT HES1 HES2 HES3 HES4 HES5 HES6 HES7 HEY1 HEY2 HEYL HIVEP1 HIVEP2 HIVEP3 HNF4A HNF4G HOXA10 HOXA11 HOXA2 HOXA4 HOXA5 HOXA6 HOXA7 HOXA9 HOXB1 HOXB2 HOXB4 HOXB5 HOXB6 HOXB7 HOXB8 HOXB9 HOXC10 HOXC11 HOXC12 HOXC4 HOXC5 HOXC6 HOXC8 HOXC9 HOXD1 HOXD10 HOXD11 HOXD4 HOXD8 HOXD9 HRAS HSPA13 HSPA1A HSPA1B HSPA1L HSPA2 HSPA5 HSPA6 HSPA8 HSPA9 IGDCC3 IGF1R IHH INSR INSRR IRX1 IRX2 IRX3 IRX4 IRX5 IRX6 ITGB1 ITGB2 ITGB3 ITGB4 ITGB5 ITGB6 ITGB7 ITGB8 ITGBL1 ITK JAG1 JAG2 JAK1 JAK2 JAK3 JUP KCNH1 KCNH2 KCNH3 KCNH4 KCNH5 KCNH6 KCNH7 KCNH8 KDR KIRREL1 KIRREL2 KIRREL3 KIT KRAS LDB1 LDB2 LDB3 LEF1 LHX6 LHX8 LIMS1 LIMS2 LMO1 LMO3 LPXN LRRC1 LTBP1 LTBP2 LTBP3 LTBP4 MAF MAFA MAFB MAFF MAFG MAFK MAP2K1 MAP2K7 MAP3K15 MAP3K5 MAP3K6 MAP3K9 MAPK10 MAPK3 MAPK8 MAPK9 MATK MATN2 MEGF10 MEGF11 MEGF6 MNX1 MRAS MTOR MYLK2 MYLK3 MYLK4 NAIP NCK1 NCK2 NCOA1 NCOA2 NCOA3 NF1 NFKB1 NFKB2 NHSL2 NLK NMNAT1 NMNAT2 NMNAT3 NOTCH1 NOTCH2 NOTCH2NLR NOTCH3 NOTCH4 NPHS1 NR1H2 NR1H3 NR1H4 NR2C1 NR2C2 NRAS NRG1 NRL OXLD1 PARVA PARVB PARVG PCDH10 PDE10A PDE11A PDE1A PDE1B PDE1C PDE2A PDE4A PDE4B PDE4C PDE4D PDE5A PDE6A PDE6B PDE6C PDE7A PDE7B PDE8A PDE8B PDE9A PDGFRA PDGFRB PDLIM5 PDLIM7 PEAR1 PELI1 PELI2 PELI3 PHB1 PHB2 PHC1 PHC2 PHC3 PIK3C2A PIK3C2B PIK3C2G PIK3C3 PIK3CA PIK3CB PIK3CD PIK3CG PIWIL1 PIWIL2 PIWIL3 PIWIL4 PLEKHG6 PPP2R2A PPP2R2B PPP2R2C PPP2R2D PREX1 PREX2 PRPF40A PRPF40B PSEN1 PSEN2 PTGES3 PTGES3L PTPN1 PTPN2 PTPRD PTPRE PTPRF PTPRG PTPRS PTPRZ1 PXN R3HDM1 R3HDM2 RAB11A RAB11B RAB17 RAB20 RAB22A RAB24 RAB25 RAB31 RAB5A RAB5B RAB5C RAB7A RAB7B RAB9A RAB9B RAC1 RAC2 RAC3 RALA RALB RANGAP1 RAP1A RAP1B RAP2A RAP2B RAP2C RB1 RBL1 RBL2 REL RELA RELB REM2 RHBDF1 RHBDF2 RHBDL1 RHBDL2 RHBDL3 RHEB RHOD RHOF RHOG RHOH RHOJ RHOQ RHOU RHOV RIT1 RIT2 RLBP1 RNF4 RPS3A RPS9 RRAS RRAS2 RTCB RXRG SCARF1 SCRIB SDC1 SDC2 SDC3 SDC4 SH3BP5 SH3BP5L SHH SLC30A1 SLC30A10 SLC30A3 SLC30A4 SLC30A5 SLC30A7 SLC30A8 SMARCA2 SMARCA4 SNED1 SOX11 SPATA13 SRCAP SRMS SSH1 SSH2 SSH3 STAT1 STAT2 STAT3 STAT4 STAT5A STAT5B STAT6 STYX STYXL2 TAGLN TAGLN2 TAGLN3 TCF12 TCF3 TCF4 TCF7 TCF7L1 TCF7L2 TEC TGDS TGFB1I1 TGFBR1 THSD4 TLE1 TLE2 TLE3 TLE4 TLE5 TLE6 TLE7 TNFSF12 TNFSF12-TNFSF13 TNFSF13 TNFSF13B TOP2A TOP2B TP53 TP63 TP73 TPT1 TRAF1 TRAF2 TRAF3 TRAF4 TRAF5 TSC1 TTPA TTPAL TXK TYK2 ULK1 ULK2 ULK3 UXS1 VGLL1 VGLL2 VGLL3 VPS13A VPS13C VPS13D WIPF1 WNT1 WNT10A WNT10B WNT11 WNT16 WNT2 WNT2B WNT3 WNT3A WNT4 WNT5A WNT5B WNT6 WNT7A WNT7B WNT8A WNT8B WNT9A WNT9B WWTR1 XIAP YAP1
